Paper: PMC12568354
Source: Rummagene, which extracts columns of genes from supplementary tables. Genes are given as human symbols even where the study used another organism, and not in the table's order.

Column: DataSheet1.docx-0-Gene
Genes (40): IL10, CASP3, SOCS3, JAK3, TBP, IL6, IKBKB, IL1A, TREM1, SERPING1, C3, FCGR2B, CXCL8, HPRT1, FCGR1A, TNF, HMBS, TGFB1, FOS, IL17A, CD83, RPL32, C5, GAPDH, IFNGR1, TOP2B, MX1, SDHA, GPX4, TXNRD1, IRF1, RPL4, CR1, JAK2, HMGB1, NLRP3, IFNB1, IFNG, FCER1G, CD86

Column: Table1.xlsx-PAM_NC134-geneID
Genes (259): MYCBP, FABP3, DHX33, FIS1, MAML1, ARPC3, LYZ, CFAP418, MARCO, ADAR, PDPK1, S100A11, TMEM107, IL7, DCUN1D5, KTN1, MRPL13, IFIH1, UBTD2, PLGRKT, ACP4, ACOD1, STAT2, ALDH7A1, NKG7, RB1CC1, HNMT, UBXN8, DDX60, NFKBIZ, IER3, RBMX, IL11RA, SUSD6, SHQ1, SLAMF7, ALOX5, CAMSAP2, OARD1, ZNFX1, PIK3AP1, VAPB, FABP4, AIF1, ZNF76, PDK4, EGR2, NME7, MYCBP2, ACSL1, CGAS, ANKRD37, EHD1, DYNLL1, BIRC3, WDR83OS, IGSF6, IFIT2, C3orf38, TMOD3, SLC25A4, LTA4H, PSMA5, BEND3, SH3BGRL3, CDC27, LAMTOR2, CD58, ANAPC15, CEP44, CCL5, EDN1, CMBL, PLAA, ACVR1, RUNX1, BCDIN3D, AP1S3, HES4, PDP2, FAM177A1, YIPF4, FABP5, PHF11, IRF1, MX1, LCN2, ZNF606, PDHX, ALG8, TIPRL, G3BP1, INTS2, NCF1, NDUFB11, NAT10, USP47, CD9, PPM1K, ABCC5, STMN1, ETHE1, FYRD1, TOR1AIP1, CNOT9, HADHA, EPCAM, SERPINF1, DUSP6, CD80, COMT, NDUFS5, GPR171, TBCA, CXCL8, ACAT1, BCKDHA, CRLS1, AGFG1, TMEM97, CYP27B1, BCL2L14, EXOSC7, IDH1, SECISBP2, EVI2B, PIGK, CCL4, HIP1R, TMSB4X, ISG15, ATP6AP1, TRIM36, SOCS1, IL18, IL7R, ITGA5, SLC22A3, TPX2, CD37, PPT1, CCL8, FBXW11, GIMAP8, RBM18, GLB1L, CYP1B1, ATAD3A, NOP10, GSTK1, DPY30, POLR1F, CCL2, PRICKLE4, MGAT3, TMEM106A, PRR13, RHOA, SPRY1, CPT1A, TRIM56, RDH14, PEX19, IFIT3, LEF1, BATF2, SAMSN1, MCTP2, GCC1, ABCA1, DHX58, SLC71A2, PHF12, NFKBIA, PLAUR, CMTR1, ITGB8, TRAF3IP2, RBKS, TBC1D2B, CEBPZOS, RTN4IP1, HERC5, CAT, RNF31, TNFAIP3, PTGR1, ENTPD7, CHURC1, ATP13A3, B3GNT2, IL10, PGGT1B, HMGXB4, RSBN1, CD163, OSBPL11, TNFAIP6, TOR3A, STX11, DUSP16, RPS3, CZIB, SAP30L, LSAMP, COMMD4, ADGRA3, FUCA1, LIPA, PUS7, TLR2, RASGEF1B, IDO1, GMFG, CDKN2C, PHYH, SETX, ANXA2, CIDEB, P2RY14, ARRDC4, APP, TXN2, PI4K2B, EFL1, DBI, MARVELD2, STX8, COX15, ZFYVE1, QPCTL, PELI1, ALG9, RPL10, TAP1, HIPK3, LPXN, S100A10, MGST3, MIA3, DNASE2, CEMIP, CFAP298, ABHD2, SAG, C1orf52, PRKCE, CCL3L1, RSAD2, CPM, NFKB2, GRN, CLPX, SOCS3, HIRA, B3GALT4, MOV10, TENT2, STARD5

Column: Table1.xlsx-PAM_NC174-geneID
Genes (478): UBE2V1, TRANK1, MZT1, SECISBP2, NKG7, TATDN2, EGR1, NMI, QARS1, PARP12, C3, ARHGEF12, ATAD3A, BIRC3, ZWILCH, DTX3L, TNFAIP3, PRICKLE4, CCDC180, SDHD, TGIF2, NAT10, G3BP1, RNF31, RMI1, SLC71A2, MORC3, NFKB1, NDUFB11, NT5C2, PRKCE, CCL2, ABCC5, CAP1, ADAR, PPM1K, LETM1, ACOD1, SGPL1, COPB2, CNIH4, GALNT1, RDH14, FAM162A, RASA1, BAK1, IRF1, POLRMT, TXN2, CITED2, LCN2, PRND, UQCR10, NAMPT, PPT1, MTAP, ALG8, NFKBIA, CRBN, TAX1BP3, SPCS1, TIGAR, HIPK3, MOV10, PNPT1, P2RY14, HOOK2, GBP1, TOR3A, CD63, ODC1, COX7A2L, POMP, ELAVL1, OAS2, IL17RA, CD80, EPC1, MAGT1, CEBPZOS, CZIB, FYRD1, MGAT3, RRP1B, NAA80, DACH2, HERC6, PMAIP1, PARP9, PPP3R1, TEC, ARHGAP17, TRIB1, ARRDC4, LACTB2, SLC4A4, CCNG1, KXD1, USP47, GPR171, NFKBIZ, BRK1, EHBP1, AREG, DCUN1D5, KCTD20, CMC1, TRIM26, HOGA1, SLC25A38, VCPIP1, NUP153, CYP1B1, CKS1B, STXBP1, PI4K2B, ALG9, TAP1, DUSP6, CXCL10, DDX60, PTGR1, DLD, GART, REC8, MNDA, BATF2, WDR83OS, ACSL1, OAS1, CAMSAP2, DECR1, HLA-DOB, IER3, CEP44, STK17A, DOT1L, RHPN2, FGFR1OP2, NARS1, RBM18, S100A11, B3GNT2, PARM1, NADK, OSBPL11, RAP1A, RIDA, UBXN8, IRF2, TIMP1, DDOST, PRDM1, MTF1, CFAP298, GRAMD2B, IL2RG, DUSP2, FAM111B, PARP11, GRN, USP18, RAB35, THEMIS2, NPLOC4, COX5B, CHMP7, CHD2, GTF3C6, TBCA, SLC9A1, IL7, ZC3HAV1, PDHB, RAC1, CDC26, AS3MT, DYRK2, PPP1R10, TMED4, FMNL3, CMTR1, CLIP1, ANKRD22, DNASE2, SLC22A3, SGK1, HADH, CGAS, AP1S3, SUSD6, RBBP6, SCAND1, HNMT, TRMT112, STMN1, PCF11, IL10RB, ETV7, PDK4, PELP1, ANAPC7, COMMD10, FAM204A, TRIM56, SEMA7A, ZNFX1, ERBB3, NIPA2, BST2, EVI2B, PHYH, NCSTN, PTGES3L, CCL5, WDFY1, USP33, HIBCH, TNIP1, ERRFI1, FIG4, ZBP1, JAG1, GMFG, PSMA5, CASP10, MLX, CYP27B1, SHPK, STAT2, BID, XPNPEP1, PDHX, DENND2C, TLR2, ATP5MC3, TUBA8, DYNLL1, CCL3L1, SLC25A4, RNF115, CEMIP, PHF12, NDUFA6, MYCBP2, PREPL, XAF1, IGSF6, RB1CC1, CCL4, PAPOLA, SIGLEC1, REXO4, IRF7, ITGA5, NFKB2, KCTD13, MX1, FPGT, RAB8B, GPI, LPXN, SLAMF7, CMPK2, RAB5B, CHST11, SUPT4H1, RIPK2, S100A10, ATG5, LNPEP, MARCKSL1, ZMAT2, HADHA, ARPC3, RGCC, LACC1, RIGI, SNRPA1, ADRM1, POLR1G, RSBN1, ARPIN, ZNF658, RASGEF1B, ATP6V1G3, C1orf52, SMIM7, NDUFS5, MAP1LC3B, TRAPPC2, NR4A3, BCL2L14, EIF2AK2, B3GALT4, CIDEB, VCAM1, SAMD9, TENT2, PDE12, FAM91A1, DNAJC13, ISG20, POLR2E, C9orf152, UBC, RPL23A, LRWD1, DNAJC27, PFDN4, DBI, LYZ, C2orf68, SARNP, CTSA, PIM3, CDC25B, DYNLT3, ADH5, EHMT2, BCKDHA, FCER1G, SYTL2, MAPRE1, INTS9, ABCA1, PPA1, IFIH1, NFU1, HES4, ICAM3, CHURC1, ZFAND5, TMEM254, FUBP1, RSAD2, IFIT5, MAMDC2, BCL2, CEP43, MARCO, HERC5, CSTF3, RNASEL, UQCRC2, HCFC1, HMGXB4, ATP6V1G1, IRF9, FBXO39, RLF, IFIT1, NGLY1, SOCS1, PELI1, PSMF1, EHD4, ATP5PO, GHSR, CUX1, TNFAIP6, FUCA1, TM4SF19, PPP1R8, MRPS31, MGARP, NOP56, NSF, ABR, VAPB, IDO1, GIMAP8, GK5, FSTL3, IL15, COX6A1, CAPZA1, EDN1, CSF2, ESRRA, CD37, EPSTI1, SLC25A28, IFI44L, NDUFAB1, RAE1, RNF181, HADHB, KCNN4, FASTKD5, COX15, LGALS3BP, IFIT3, ADGRA3, PARP14, CYP4V2, STX8, MYCBP, STX11, CEBPB, PRDX6, PAPSS2, IFIT2, GBP2, SUB1, SPAST, DDHD2, INTS2, ARHGAP10, TMED9, FMC1, SETX, PHF11, LEPROT, ENTPD7, DHX33, IFI44, POLR1F, COA5, NCOA7, MAP3K8, WDR25, CTNND1, RPL36A, PRDX3, MED12L, ETV6, HK3, GNG10, SRGN, ZBED1, IDH1, FBXW11, PML, CCL8, ZMYM6, DUSP16, TRIM21, IL7R, MGST3, NOP10, DAXX, TAF1D, CAT, TRIM38, MX2, SLFN11, ISG15, TRAF3IP2, DHX58, LRCH1, PRR13, BCDIN3D, SESN3, FUNDC1, TOMM7, EML2, CCRL2, EXOSC7, ZBTB5, NIBAN2, SF3B6, SUMO1, PGK1, SOCS3, SP110, ABHD2, KICS2, ARV1, CD68, NUB1, DMD, INPP1, BTBD7, PLXNA2, HIP1R, COPS5, NSD3

Column: Table1.xlsx-PIM_NC134-geneID
Genes (43): DUSP5, CCR2, SLAMF7, ARHGEF18, TRIB1, IL27, IL20, FOXJ2, TMEM97, SERPINB2, IL4R, SLC25A28, TNIP3, MED31, SFXN3, P2RY13, CCDC170, NFKBIA, TNFAIP3, ENTPD7, PIM3, STX11, NFKBIZ, TRAF7, CCL3L1, MARS2, TGM3, DAXX, CD302, CYBRD1, CD96, NFKB1, PMAIP1, RAD51D, COLEC12, FBXO40, CYP1B1, ITGB8, TRIM21, CCL4, SLC39A14, CEMIP, WNT5B

Column: Table1.xlsx-PIM_NC134vsNC174-geneID
Genes (16): CYP1B1, P2RY13, SERPINB2, RAD51D, ITGB8, STK26, SEMA3C, MORN2, TGM3, POGLUT3, IL20, TLR3, FAM170B, IL4R, SLC39A14, TLR7
